Source: Rummagene, which extracts columns of genes from supplementary tables. Genes are given as human symbols even where the study used another organism, and not in the table's order.

Genes (5): ACTB, H2BC12, H3C2, TBP, GAPDH
Column: 41467_2024_52765_MOESM4_ESM.xlsx-Supplementary_Data_1a-Gene_Name

Genes (1442): TXNDC12, SKIC8, EMC8, TSFM, TCP1, RPL6, NGLY1, AP2B1, ACTC1, CCT2, RFC3, NSUN4, CARM1, LIMS1, ARRB2, EEF1A1, CDC45, NFS1, CNOT9, RPRD1A, PRPF4, CFL1, BUB3, GNB1, BOD1, NELFB, ASNS, SRP72, MPHOSPH6, PPIE, GALE, BRCC3, FLAD1, NUP54, UQCRH, PFAS, PBK, PPP3R1, IRF3, ARB2A, XPNPEP1, MRPL44, FOXP1, COXFA4, PRKAR2A, ARFIP2, COG5, MATR3, KPNA6, MAP2K5, TBL3, ACP1, ADNP, IGF2R, LTV1, PSMD4, ATP5F1D, FANCG, PYCR3, PHB1, PSMA3, DDI2, POLE2, NUP160, TFCP2, HNRNPA0, EXOSC2, TUBGCP3, RPA3, CALML5, VPS72, EIF3I, AHCYL1, MRPL11, WDR70, HSPA5, TPM4, PACSIN2, FLOT2, MED18, SF3A2, SMC6, P3H3, HGH1, USF2, CYB5R3, MAU2, NUP50, PSMC2, COMMD5, POLR2L, PFDN2, CAPRIN1, DCP1A, LSM8, FUBP1, KLC2, IMPDH2, TSNAX, CPSF1, WDR18, HIC2, MYL6, UBQLN1, TIMM44, NUP43, RBBP7, AP3S1, ANKRD28, FOXK2, BYSL, CD2BP2, SNRPC, TRAF7, ERCC3, MAD2L2, MPP2, SRM, DBR1, LMAN2, NUP88, TTLL12, FLOT1, ZNF24, EMC1, SMAD1, SYNJ2BP, ATP5ME, PAM16, G3BP2, COMMD10, MEN1, HNRNPLL, CRELD2, PSMA4, TIMM8A, SLFN11, IREB2, ATP5F1B, MTHFR, RNASEH2C, VCP, HAUS1, MED15, RCN1, ARL5B, POP7, SEC23A, TARS1, CHAMP1, ATPAF1, TOX4, BECN1, ZNF277, FLII, PPP2R2A, DDX42, PSMB5, PPT2, SCPEP1, PSMC1, RPF2, DNAAF10, RAD51C, COPG1, ADPGK, HYOU1, MRPS34, PSMB4, TYW3, TTC4, PC, LAP3, AIRIM, ABCF2, NME7, TIMM9, PRKAR1A, NDE1, ADI1, PSME1, LRRFIP2, PSMB1, CDC16, NUBPL, UBA6, MNAT1, ESYT1, EXOSC8, COQ5, NUDT16L1, TIMM10, SYF2, ARHGEF2, PHF10, CIZ1, ZMPSTE24, MTX2, TUBG1, PPM1G, TRMT6, SHPK, PUS1, KIF2A, DYNC1LI2, TAF10, MED9, PIGS, SDHB, SDR39U1, RBM45, DYNLL2, GPS1, PFKM, RALY, PTGES2, USP10, NUP62, ARFIP1, EMC10, EOGT, ERP29, EIF3J, FSCN1, VPS25, GNAI2, DVL2, CDC26, BCAS2, EIF4ENIF1, GTPBP4, STOML2, PCBP1, SF3B3, COG4, SS18L2, TJP2, FARSA, PAAF1, P3H4, LMNB1, ATP5F1A, PCMT1, CDKN2AIP, MRPS2, USP11, CELF2, DCXR, NDUFB10, TSG101, ALDH4A1, TUBGCP4, CLU, ACAD8, MRPS24, GNPDA1, PAXBP1, EEFSEC, SNX2, PPP4R3A, CYFIP1, GSPT1, RAD18, BOP1, CAPNS1, SEC31A, WDR91, HAUS7, SKP1, PRMT5, NCDN, NRBF2, NCSTN, LMNA, BCKDHA, HSPA9, MAPRE2, CNBP, PRPS1, LAS1L, DCTN3, UBE2I, GEMIN7, EIF2AK4, PCGF6, RRM1, MAK16, XAB2, PSMA5, RAB9A, TMF1, INTS9, PSMA6, PUF60, RAP2C, TGFBRAP1, CPT2, STAT1, SKIC2, UQCRC1, BAG6, CTTNBP2NL, PNMA1, SLC1A5, RABL2B, KATNB1, ANKRD44, FKBP15, HOOK1, SHARPIN, PPP1CA, NDUFS8, UBA1, GEMIN8, EFTUD2, NDUFA13, APPL1, MRPS30, SEC13, PSMC3, ARIH2, NSMCE1, RTCB, CRCP, CLTB, PTCD3, RABEP2, RPL11, CTBP1, PITRM1, CDC40, PDXDC1, ATIC, ARCN1, OGFOD1, EXOSC4, ERO1A, RLIM, CHCHD3, YARS1, FXR1, RRAS2, TPM1, WDR83, WDCP, HMOX1, IFT80, RBM12, COPS7B, DDX1, ASH2L, COPS7A, CTBP2, HUS1, RAI14, MLX, CDK4, OTUD6B, SF3B5, TMED2, PFKP, INTS10, TTC38, CBLL1, NDUFS2, NXN, RANBP1, HK2, GNL2, HINT3, AHCY, MED28, MOV10, NCBP2, MED27, MRPS6, DHFR, PSMA7, RPL9, INTS4, RBM8A, THOC5, PSMD13, DDX41, RAB28, ASCC1, EEF1G, RBM17, IMPACT, SKA2, HAUS4, MAP2K2, RFC5, WAC, XPO7, USO1, ELP5, AFG2A, SS18, ZC3H7A, URB2, NR2F2, UMPS, RCOR3, GTF2H3, DDX20, A2ML1, MRE11, ITGB1, TP53, PICALM, PDS5A, NSF, UCKL1, WDR11, GIT2, STAT3, PRPF19, SF3B4, NHLRC2, EXOC5, SAMHD1, EIF3H, ARID3B, MTREX, CCT8, POLR3E, VARS1, LGALS3BP, CPSF4, CNOT11, POLR2H, RBBP5, COQ7, AKAP8L, PIK3C3, PEX14, VPS29, ELP1, KHSRP, AMD1, PPME1, COX4I1, HDAC6, DDX21, ABHD11, APOL2, CLPB, PSMC6, MCCC2, CCDC51, VPS35, MZT2B, POLR3H, CCNC, RPRD2, HSD17B10, HCFC1, CTSD, CUL1, SMARCC1, POLDIP2, P4HB, POLR2C, PDIA6, GLA, VAC14, TUFM, EARS2, RPL12, CDC123, SRP14, BRD4, CAAP1, UBA2, ACTL6A, TES, MRPL13, NUDT10, ACADM, PSMA1, XPOT, RPSA, SRSF9, ESPL1, SPC25, SDF2, FEM1B, DPF2, USP14, TRAF6, KAT5, ACBD3, CSTF1, AK6, SAP30BP, XPO1, PRPF31, ANKHD1, API5, PPP2CA, BCAT2, DIABLO, GFPT1, CALR, NEFM, BABAM1, IVD, ACTG1, TMED7, RIOX2, BRK1, ZNHIT3, EIF3G, GCLC, ETFA, CNOT2, HNRNPU, AIMP2, EIF3K, PPP2R1A, CENPO, STAG2, GRWD1, WDR77, CCAR2, ENTR1, AIMP1, P3H1, RNF126, NEIL2, CALU, APOBEC3B, HSPA8, XRCC1, GABPA, NDUFA6, AKAP1, WDR12, HSPA14, NFYC, DRG2, GET3, CDKN2A, CDK11A, DHTKD1, P4HA1, CAMK2D, MAPK3, CNP, BIN3, PDE4DIP, RPL10A, CCT5, NQO1, PPP5C, ATP5F1C, KLHL11, WDR43, RBM15, STRIP1, TMED4, GTF2B, VPS16, MED16, PEX19, COLGALT1, FDFT1, TRAPPC5, ELAVL1, NDUFS7, CLTA, BLTP3B, PAF1, ARHGAP17, INIP, TRIM33, MLF2, CIAO1, FANCI, DDHD2, FTSJ1, KLC1, AAR2, MED22, GEMIN2, CWC15, PGAM5, HAT1, ABCE1, FIP1L1, MSH2, MSI1, SAP18, OGDH, TFIP11, HDAC1, EEF1D, METTL5, LTA4H, BTBD2, MRPL12, VDAC3, HNRNPC, SNX33, VPS50, PHF5A, UBE2M, OGT, PDHX, VMA22, ETFB, AMBRA1, MED10, GPT2, RNF2, COPS8, EIF3F, VIM, EIF6, DARS1, CTPS2, POGLUT3, HNRNPUL2, PES1, RNH1, MAPK14, CHD4, RAB32, ZCCHC8, CAPZA2, EXOSC7, CMTR1, TMEM43, RAB23, PSMD10, VPS28, SDF4, RPLP2, RECQL, RBM10, SAP130, MED4, NDUFA8, ESS2, MEAF6, EMC2, GTF3C3, TSN, SORD, BAG2, DLAT, TUBA1B, IFT27, TPM3, WDTC1, MTMR3, YY1, FAF2, SKIC3, NUP35, TLE5, HNRNPK, HOOK3, NKIRAS2, GPI, GTF2I, WDR36, SUDS3, KLHDC2, DDB1, PPP1CB, APRT, RTRAF, CLP1, DDX3X, TAF5L, TRIM25, KPNB1, COPE, TRMT112, MCM6, PSMD2, ACTR6, DDRGK1, SYMPK, PALD1, TMED10, DPP3, ORC2, RPS15A, CCT4, CCT3, RPL8, PSMB6, DDX39A, PELO, ALDH1A2, U2SURP, CNOT7, ANAPC10, SEC23IP, COPS2, RAD21, OXSR1, RBBP4, POLE3, TRMT1, RHEB, HSPH1, CSTF2T, SNRNP40, UCK2, ALDH18A1, HNRNPH2, COA7, DYNLT3, NUDT16, RPS6KB2, RAB18, VPS26A, PITPNB, PSMB7, GNAI3, ADRM1, FUBP3, KCMF1, IFT22, EIF2S2, PPP1CC, NDUFA5, SMARCB1, FUCA2, DCAF7, MTHFD2, ZFYVE16, SNX7, SAMM50, PRPF6, MCM7, TRAPPC6B, CINP, SNRPF, HSPD1, PRKAA1, COG3, PIH1D1, WDR73, DRG1, RBMX, DDX50, ERLEC1, HSPE1, ALDH16A1, RBM22, HNRNPUL1, FERMT2, RADX, PSPC1, MRPS5, GEMIN6, GANAB, RARS1, DDX39B, ETHE1, TRIP6, COX5B, RIPK1, PNN, XRCC6, NDUFA12, UBL4A, SDHA, DIS3L, COX6B1, INA, RBM4, AARS1, TMED1, TARDBP, STMN1, MYCBP, MED8, DPP9, SFPQ, RNF40, RALGAPB, SRRT, ELOC, TUBA1C, AP5Z1, HBS1L, SFXN1, DYRK1A, OAT, NSMCE2, SSR4, SNRNP70, DNAJA1, RBX1, MBD3, SKA3, BLOC1S1, FBXW11, CHUK, USP9X, MFAP1, PSMD11, COPS6, SNRPE, MED17, SYAP1, SRP9, GTF3C5, DR1, CLN5, WDR41, DSN1, CRLF3, QKI, PPP6C, PSMD14, SNF8, CSTF2, CSE1L, FAIM, MYL6B, MAD1L1, CYB5A, DPYSL5, CHAF1B, IK, TUBGCP2, GMEB1, NAA50, CKAP4, FBXO11, NAA15, RPS3A, PGRMC1, INTS6, PHKA2, TFPT, LMNB2, SDF2L1, NME4, GGA2, HAUS2, DPH1, NPLOC4, HADH, RUVBL2, THOC3, GAPDH, MRPS10, AFG2B, CRNKL1, MYEF2, NDUFB3, NIP7, GNAS, IGF2BP3, RRM2, ENY2, DDX5, RING1, TAF12, PCBP2, SMC4, KHDRBS1, MIOS, PFDN5, ING3, LIPA, ZWINT, KARS1, ACADSB, PAPSS1, COPS5, FGFR1OP2, NUP133, AP2A1, EIF3L, RBFOX2, DDX19B, ELL3, MAD2L1, ATP6V1B2, RPL38, GPS2, KPNA2, ATG16L1, ERLIN2, LARP4B, COG6, MIS18A, TPRKB, TMED9, TELO2, ACAT1, PTPN1, MED29, ANKFY1, DNAJA3, ATG7, NOB1, ACOX1, TACC3, RBM7, GFM1, ATP1A1, DARS2, POLA2, PSMD7, MTHFD1, MED1, GINS4, PTBP2, TLE3, MACROH2A1, IFT70A, DCTN4, USP7, YEATS4, CSDE1, DDX6, PRKAG1, ALDH1B1, THOC1, ZNF326, CELF1, TBCB, RNASEH2A, MAT2A, NCLN, FKBP10, RNF20, CPSF2, PGRMC2, ATP6V0D1, NDUFA10, SNU13, SUGP2, RABL3, SEC24C, MYL12B, MCM3, GNL3, POLR2J, SUCLG2, NOC4L, NSMCE4A, KPNA4, TRAPPC4, RPLP0, ARPC3, PEX5, G3BP1, COPZ1, DNAJB6, VPS52, BLOC1S4, UNC45A, ANAPC16, RBM25, SMARCE1, GLB1, PRMT7, HAUS3, CDC20, LLGL1, MRPS28, CDC23, MCM2, DHRS4, PPIH, KDM6A, XRCC4, HSDL2, SEH1L, EIF2B2, XRCC5, DNAJB2, AP2A2, MYH9, RAB7A, CEP43, RPA1, NIPSNAP2, POLR3F, ARAP1, RPP30, PPP2R1B, ATXN10, RAE1, TOMM22, DCTN1, STRAP, PDHA1, NRBP1, TPP2, LRRC1, SCFD1, TK1, EIF3E, MYG1, TIMM13, PRC1, PYCR2, LRPPRC, HELLS, TRMU, POGLUT2, BTBD10, NCKIPSD, NRAS, ALDH6A1, MED6, SNRPA1, TAF6, BICRA, ANAPC2, UQCRC2, NUP37, CAPN1, PRMT1, ASPSCR1, NHP2, CCDC97, PPAT, COPS3, DCTN2, GART, RBCK1, CLINT1, RNF113A, CRTAP, NUDT21, SF3A3, ERH, TRAPPC1, ACTN1, RPS6KA3, GIT1, COMMD7, RPL19, EIF3M, UGDH, STUB1, ARL1, QTRT2, COPB1, MRPL18, TSR1, PPA2, HDHD5, C17orf75, TRIM65, IRF2BP1, CSK, DCTN6, PGD, MRPL10, SEC61B, CCNB2, NCAPH, GALK1, RSU1, TTC33, COQ6, PHKG2, SMAD4, FDXR, NOP58, HSPB8, MAGED2, POGZ, PSMD9, HAX1, UGGT1, IDH3G, ORC5, ATG2B, TOR1AIP2, AHSA1, USP5, WTAP, RBM39, BRD2, RPS8, ISOC2, KLC4, ARID2, ZW10, RPL34, CDK5RAP3, TUBB6, EDC4, PYGL, PA2G4, PMPCB, CPD, ATP6V1F, SQSTM1, PLD3, RPP14, POLR1C, AAAS, BABAM2, HARS1, CACYBP, NCBP1, ERAL1, PFDN6, IARS1, ACAD9, CAPZA1, EED, SSBP1, KIF2C, TNPO1, DLD, TAF7, TRAPPC3, LIN7C, SPRYD4, TARBP2, NCKAP1, SF3B6, ALDH7A1, SRSF1, PRPS2, MRPL58, GMPS, RALGAPA1, HSPA4L, CORO1A, SPART, TXNL1, NEFL, CPSF7, EHMT2, AKAP8, SARS2, ZNRD2, CORO1B, UBE2L3, MRPS26, RMND5A, EEF2, ARL8A, CNDP2, BRAT1, RCN2, MRPL37, RACK1, PPIL1, NONO, CDC37, ELMO2, CDK5, IDH3A, EIF2S3, QRSL1, MED23, SUCLG1, CEP250, AP4E1, RPL13A, DDX46, MRPS18B, CS, DSC2, CDC42, TUBB, RPP38, POFUT1, BUB1, DAP3, TXLNA, RPS27, MAGED1, RFC4, BTBD1, ILF2, TSEN34, RFC2, RPL7, POLR2E, LIMA1, NAGK, MAP1A, SATB2, VPS45, NPM1, RPRD1B, ATG5, BTRC, HECTD3, SSU72, BUB1B, CDR2, NTMT1, HNRNPF, SLAIN1, EEF1B2, NAA20, ELOB, WRNIP1, RTL8A, COASY, FXR2, ARPC5L, EEF1A2, UBP1, ATP5MG, COMMD6, DPY30, INTS14, ZCCHC3, CEP97, POLR2I, MRPS22, GID8, TPT1, GEMIN4, GTF3C4, PIK3R4, EIF3D, GK, PAFAH1B1, MRPS27, UQCRFS1, PHKB, PMF1, CIBAR1, UFL1, DNM1L, PKM, MRPS25, ARMC8, VWA8, NUDCD2, MCM4, MLST8, SPECC1L, TIFA, PSMC4, CTTN, CLPP, HNRNPAB, DYNC1LI1, MRPL50, GCAT, EIF4A1, DDX18, PHGDH, PYCR1, NDUFV1, MTA2, NDUFS1, PMPCA, SMARCD1, PSMD12, C1QBP, MASTL, SEC23B, NDUFS6, IGF2BP2, DSCC1, GPN1, RAB1A, EXTL2, CDK1, ASCC3, KPNA3, ARF4, PNO1, AKR7A2, LAMTOR3, XPO5, GTF2F2, HK1, WDHD1, PSD3, MRPL49, TRIP13, USP1, RUVBL1, MAPK1, TMOD3, PPT1, VPS4A, BCKDHB, H3-3A, EPB41L2, EXOSC3, ACOT7, PURA, ACTR1A, FKBP5, SHCBP1, POLR2G, VDAC2, SUPT4H1, PTK7, METTL3, PCYOX1, RNF138, EMG1, PWP2, ATPAF2, GLYR1, EEF1E1, ZC3HC1, PSMB3, AP4B1, PLOD3, HEXB, GRPEL2, ARFGAP3, ARL2, PLOD2, EIF4A3, PPHLN1, C19orf25, SPC24, RTCA, BMI1, TBCD, MED20, CCT7, EHMT1, ARHGEF12, AKAP10, TUBB4A, NDUFAF4, UBA3, ADD1, GATAD2B, RPS6KA1, GALM, POLD2, PSME3, EFCAB7, RPL7A, DTYMK, ACTN4, MMS19, HDAC3, NAA10, CTSB, PRELID3B, HSPA4, SCAF8, LARS1, LSM12, EIF4E2, RPS11, MPST, CHERP, ADSL, PDCD6, ACAT2, SPCS3, ZC3HAV1, AHNAK, MRPL43, NXT1, RPAP1, SF3A1, SNRNP25, POLD1, ECSIT, TBCE, EXOC3, NEU1, EIPR1, AIFM1, MRFAP1, HEMK1, KIFAP3, MARCKS, CLUH, AP2S1, PHKA1, DEK, IDH3B, KNSTRN, VDAC1, IDH2, CAPN2, HEXIM1, FARSB, COPB2, NCAPH2, IPO5, BRMS1, GOPC, INTS11, SUGP1, NTPCR, EHD1, IFT52, CAB39, EIF5A, DNM2, CCT6A, PURB, TTC7B, GTPBP3, DNAJB11, PRIM1, CSTF3, EIF4E, NDUFA3, MOB4, RCC1, GTF2H2, TST, RSL1D1, TIMM8B, GRPEL1, ZNF830, FTSJ3, PHAX, PAPOLA, CDK2AP1, ITPK1, MRGBP, MSI2, COG7, THAP11, MRPL3, RPL4, MRPL38, PIK3R3, CKB, ISY1, CCDC12, EXOSC1, MRPS35
Column: 41467_2024_52765_MOESM8_ESM.xlsx-Supplementary_Data_5a-Name

Genes (1358): DKC1, FASTKD5, RBM4B, MRPL40, CCT3, SNRPA1, NSUN4, WDR75, MRPS17, TBL3, RDX, HSPA9, PAIP1, APOBEC3H, DIDO1, MRPS6, ARF1, CRKL, NR3C1, HOXB6, DDX21, CCDC47, SF3B6, MRM3, TRUB2, CALR, MRPS35, TLR9, CNOT6, SKIC2, HSP90AA1, RPL26, CDKN2AIP, HSPD1, UBE2I, NOL9, PYM1, RBBP7, PATL1, PSPC1, TCP1, IMP4, EEF2, MTDH, CDK9, MRPL24, CKAP4, EYA1, IGF2BP3, FXR1, RPS24, NANOS1, MARK2, HMGN2, PDAP1, GPATCH4, BUD13, EIF3H, SUGP2, DNTTIP2, PSMA1, CNOT7, C1D, MRPS14, AICDA, PARK7, DUSP14, SF3A3, RBFOX2, RPL7L1, MRPS24, RTRAF, ELAVL2, DDX42, TWF2, NELFE, XPO5, PRDM14, RBM39, SRSF8, CYFIP1, RPS4X, NOA1, ZC3H7A, SRPRA, ANXA2, ADD1, MRPL41, EIF4E3, SUGP1, ERI3, EIF3E, PRKRIP1, RPL9, CRYZ, CHERP, PKM, DUS2, LRRC47, PUM1, RBMS1, RPP30, BCDIN3D, SECISBP2L, PSMD4, ATP5F1C, GNL2, LSM4, SDE2, HMGB1, NOVA2, RBM25, LSM7, MRPL16, CSTB, ANG, AGO2, CISD2, RDM1, ZCCHC8, YWHAG, CHLSN, LGALS1, LARP7, KRR1, RCAN3, TARS1, XPO1, P4HB, IMP3, RPS14, DDX53, LSM1, NR0B1, XRN1, ZNF768, GPKOW, TYW5, DAZL, RNF40, IFIT2, GTPBP1, CCT6A, STRBP, RBM4, DHX32, CSTF2, MFAP1, TEFM, RPL34, APOBEC3G, UBE2L3, SBDS, EXOSC1, FYTTD1, RPUSD1, YARS2, FASTKD4, WDR36, FSAF1, ADAD2, PSMA6, YTHDF3, PSTK, NELFB, XPOT, ERH, NR5A1, ZC3H10, ELAVL1, RPS15A, RBM34, DDX20, OAS2, POP4, PA2G4, CPEB1, JUN, DAZ4, CTNNA1, PIWIL4, FARSA, YWHAE, HADHB, RPL6, RPL36A, ZAR1L, RPP14, PDCD4, POLDIP3, RPL32, ZNF638, ZC3HAV1, API5, RBM24, PIN4, KYAT3, VCP, RPS27L, EIF3G, AKAP8L, MRPL43, CELF6, CAVIN1, CPSF6, ZCCHC7, ZCCHC24, RAN, NUDT16, ALG13, ZCCHC13, MAP4, PCBP4, ZBED4, MRPS23, RP9, SYF2, PPIE, ZFP36L1, NOM1, HSPE1, MTERF1, SRF, RIDA, TUBA1B, HNRNPCL1, DDX47, FUBP1, SRRM4, SPATS2L, NOLC1, RPP25L, RPL13, SRRT, EIF4A2, REPIN1, RBM14, DCP1A, TRAP1, FSCN1, SNRNP35, RRP9, RBM6, ESF1, RPS29, NIP7, RPS28, DARS1, ZNF346, MRPS18A, SNW1, RTF1, AKAP17A, RPS19, HMGN5, XRCC6, YARS1, THUMPD1, POLR2G, PURB, ABCF1, LRP1, PUM3, AUH, TRIM21, ILF3, TBL2, HNRNPH2, MRPL28, SYNCRIP, ACO1, IFIH1, EIF2D, AATF, EIF1AD, CARS1, RACK1, C4BPA, CCDC137, MRPS26, CCNT1, SETD1A, ESRP1, MSI2, ALDH6A1, IFIT1, BAZ2A, APOBEC2, HEXIM1, ZC3H18, KNOP1, CPSF4, C9orf78, TRIR, TARDBP, HNRNPU, YTHDF2, CARHSP1, GIGYF2, ENO1, SLIRP, RFTN1, LSM3, RBM15B, U2SURP, NUCKS1, MRPS5, CFAP65, CNOT8, NMD3, DUS3L, HNRNPUL2, WBP11, PUSL1, DENR, ZNF106, CEBPZ, SMNDC1, DAZAP1, EIF5A2, NOP10, RPL38, PRPF40B, KHDRBS3, PRRC2B, RNPC3, RPL13A, DTD2, RPL3L, SRSF10, EIF1AY, ASCC1, MYEF2, NAA15, RNASEL, RPL35A, HENMT1, MCTS1, PPP5C, DHX38, UBFD1, HNRNPF, THRAP3, TRMT2A, DDX25, NOSIP, MOV10L1, CAST, APEH, HSPA8, ANKHD1, CSTF1, TSN, C2orf15, POLRMT, PES1, CSTF2T, ALKBH8, ZRSR2, IARS2, PNO1, MRPL27, PABPC4, TRNAU1AP, EXOSC3, EXOSC2, SUPT5H, EXOSC10, NUCLEOLIN, HNRNPLL, RPL37A, RPUSD2, GPBP1, PTBP3, RRP1, ANXA7, LRPPRC, TCOF1, SNUPN, EIF3C, PPME1, TRIM32, RPS27A, FKBP3, SNRPF, MSI1, ZYX, FNDC3B, MOV10, DARS2, TERT, TPT1, ERI1, ARHGEF28, TUBB4B, RPL17, RPUSD3, UHMK1, HMGA1, BICC1, CASP7, RPS19BP1, NCBP1, HABP4, S100A4, RPL24, RPF2, PABPC1, AGO4, PTBP2, GTSF1, GRWD1, BOP1, MDH2, CHTOP, RPS27, CELF1, ACTN4, UTP15, GPATCH1, IMPDH1, PRKRA, ISY1, XRN2, SRSF3, LACTB2, A1CF, LRRFIP1, GOT2, LUC7L3, FASTKD2, SNRPA, LUC7L, SUPV3L1, TOP3B, APTX, NUFIP2, ZNF207, CELF4, SRSF2, EDF1, STAT3, ISG20, ZC3H13, MRPL54, LARP4, RPL37, LARP1B, CWC22, RBMY1A1, FNDC3A, MRPL42, SPOUT1, PTCD1, DXO, RALY, DAZ2, NIFK, CCT4, PTRH1, PWP2, RPS15, UTP18, RARA, CPEB4, AHNAK, RARS1, MCAT, PPIA, MRPL12, SMN1, ZFP36, DIS3L, PCBP1, CSTF3, ARHGEF1, PRPF4, ZC3H12A, IREB2, NUDT4, HSPB1, RPS21, RPF1, KHDRBS2, PSMC1, NHP2, RPP25, TOE1, ARB2A, NUSAP1, MRPL37, PRR3, RRP36, FBL, GLRX3, POP1, PCSK9, RPS11, CSNK1E, NQO1, EIF3I, NDUFV3, SEC63, MRPL9, MRPL1, C14orf93, SNRPE, PPRC1, MRPS9, NUDT21, CPSF2, PIWIL3, USO1, DHX36, SNRPB2, FTSJ3, NEMF, ALKBH5, HDLBP, RPS17, EIF5B, MYC, HLTF, THOC3, METTL3, MRPL13, BUD23, EIF4ENIF1, SHMT2, RBM38, NSUN3, STXBP1, CACTIN, YBX2, SRP72, LIN28B, ELP3, IGF2BP1, ROCK2, RPP21, RSL1D1, RPL3, SHMT1, DPPA5, DTD1, TRIM56, SSB, EIF1B, FECH, TYMS, SNRPN, FLNB, SRP19, EWSR1, MANF, TSNAX, SRSF7, RPP38, NLRP11, RAMAC, SEC61B, PUF60, H1-2, MRPL11, HNRNPAB, AGFG1, CPEB3, PPP1R7, RPS10, UTP11, TSLIG3B, KPNB1, UCHL5, TP53, CFAP20, HMGB2, RTCA, ZNFX1, MRPL20, RBM41, TNPO1, MTREX, RPL8, SMG5, SAMHD1, NXF3, NGDN, DDX50, NANOS2, DHX16, ZRANB2, MRPL21, DDX39B, C11orf68, TAF15, CPSF4L, CELF3, EXOSC5, MYH4, RPL18, TNRC6A, DIS3, DCN, RPUSD4, KPNA2, PRPF38A, APOBEC3B, HNRNPA0, MBNL1, SMAD1, SFSWAP, PTEN, MTPAP, EIF4B, RNMT, G3BP2, SEC23IP, ADK, RPS26, MRPL22, NPM2, GNL3, ELP5, DNAJC17, PARN, LYAR, SAP18, HNRNPR, NOC3L, YTHDC1, ABT1, NOP58, CMSS1, RPL11, MPHOSPH6, DDX3X, CCDC9, RPL4, HDGF, SCAF8, SECISBP2, SRP14, MEX3B, MAGOH, RPS13, ENDOV, SRSF5, METTL14, LONP1, RPL7A, PNLDC1, RALYL, MECP2, SNRNP70, DDX39A, MRM1, NKRF, SNTB2, TFB2M, APOBEC3C, NONO, BST2, EMG1, ZCCHC17, RBM11, SF3A2, RPL23A, MBNL3, CPNE3, ANKRD17, ENOX1, TNRC6C, EIF4A1, IFIT1B, CBX6, PPIG, NXF2, LAS1L, AGO1, TXN, TEX13B, UTP23, RPL31, CCT5, ZNF823, TARBP1, RBPMS2, CORO1A, DDX55, RTN4, RPS2, ELAVL3, NUP42, LTA4H, RBMS2, SCAF11, FKBP4, AHCYL1, NSA2, ASCC3, FIP1L1, UNC50, RNASET2, CLK3, C1QBP, CS, EIF4E2, CPSF3, KRI1, QKI, DHFR, FAM133B, ETF1, VIM, RPS20, SARNP, KHDC3L, SRSF6, NCBP3, CDKN2A, TLR7, RPL10, NPM1, NUDT5, UTP25, DCD, S100A16, TRUB1, NAP1L1, DEK, EXOSC8, RPL22, TRMT1L, DDX18, GTF2E2, LSM5, SND1, RO60, NOL6, MEPCE, FARSB, MBD2, FARS2, HNRNPC, TENT5A, SF3A1, TRMT6, RPL15, CIRBP, SRP54, NOP16, UTP4, RBM12, NTPCR, DHX30, SUB1, DDX46, TACO1, EIF4H, RPL29, ZNF622, CAPRIN1, BZW1, RPS9, EIF4G3, POP5, CWC15, PNN, KHDC4, DHX34, SNU13, CPSF1, DLX2, ATP5F1A, LARP4B, DDX4, MYH9, TRMT10B, RNF20, CSDE1, DDX27, ZC3H7B, IMMT, DUSP11, EIF2S1, ZCCHC9, NSUN5, NOP14, ARCN1, EIF5A, SPI1, ZC3H14, NSUN7, CTIF, SPATS2, NOP53, WDR43, G3BP1, PARP1, FLYWCH2, LSM14A, DDX54, ADAR, SNIP1, CCDC59, ARID5A, RBM23, PFN1, TLR3, ALYREF, MRPL10, CEP97, PCBP3, RPL36, MAK16, PPHLN1, RPS5, PCID2, RBPMS, DHFR2, RBM33, CNOT4, KDM1A, ZNF326, PABPN1L, H1-0, PUS1, CLUH, IFIT5, OAS1, MRTO4, DUSP2, RPL14, EIF1AX, THOC1, TUFM, ADARB1, RBM3, TUT1, MRPS7, ILF2, UPF3A, NKAP, RPS8, RPS4Y1, AKAP8, STAU2, CSRP1, JRK, ZC3H11A, EIF2AK2, USP10, CPEB2, SLPI, GDI2, ALDOA, SRA1, U2AF2, KHNYN, MRPL18, MRPL15, SIRT6, PABPC3, PAIP2, CCDC86, TRMU, XIRP1, RBM22, EXOSC7, IGF2BP2, ESRP2, RARS2, DDX11, MRPS30, TPR, UTP14A, RBM19, TRMT1, MAPRE1, THOC7, MRPS11, MRPS31, SLC16A3, MATR3, SMG6, EZR, PURA, PPIB, MBNL2, LSM8, SCG3, TRDMT1, PAPOLA, GFM1, MDM2, RADX, RBMXL2, NOL12, POP7, KRT18, EEF1A1, TUT7, DDX59, HLA-A, RPL7, DIMT1, DMGDH, NUDT16L1, C1orf35, RBM28, PNPT1, SRP9, CPSF7, KCTD12, UTP6, GANAB, MRPL44, PTCD3, NUDT1, EIF5, ZNF598, PTPN1, DUT, SRSF1, PRPF31, THG1L, SSBP1, SLTM, MRPL2, EDC3, RRP7A, GSPT2, SART1, HEXIM2, THOC5, SRSF12, DDX19B, KHDRBS1, RPL21, RBM45, EFTUD2, NOVA1, CHD2, ZC3H8, EBNA1BP2, CDC40, RPSA, DGCR8, NXF1, RBM47, STRAP, RPL27, PAPOLB, PHF6, FAU, RPS18, GRB2, SRSF11, TST, TRA2A, PUS7L, RNASEH2A, FAM120A, PDIA3, EXD1, BRIX1, RBM8A, LSM6, IPO5, H1-3, RAE1, TSFM, FASTK, SAMSN1, DHX35, SSRP1, DCPS, HNRNPDL, GAR1, ADAT1, U2AF1L4, NPM3, H1-4, NOC4L, RPL30, CNP, DCP2, TCF20, FXR2, RBBP6, ZMAT3, MTRES1, LSM10, HNRNPH3, USP36, RBM15, HNRNPA1, DDX6, RPL22L1, NLRP1, APEX1, SF1, RNASEH1, DHX29, H1-10, VIRMA, CDH2, RRS1, MRPS27, RBM5, EIF4A3, DHX40, LARP6, FRG1, SF3B4, LLPH, THUMPD3, RIGI, NOL3, RPS25, TDRD7, ADAD1, ZNF239, SRSF4, BTG4, NOL7, SARS2, EARS2, ARC, GRN, SUMO1, DAP3, SLBP, DDX41, EIF3K, ERAL1, SART3, HNRNPH1, L1TD1, BTF3, SREK1, IGFLR1, PEF1, PABPC5, BYSL, MRPS15, DNAJC2, DDX5, ENDOU, HARS2, CBX8, SMARCE1, STAU1, PCBP2, AIMP1, MKRN2, CSDC2, TLR8, SERBP1, EIF1, ZC3H15, RBM43, JMJD6, EIF2S2, PAX6, CANX, MRPS12, CHCHD1, DBR1, LSM2, SERPINH1, RNPS1, HSD17B10, SLU7, YTHDF1, NFX1, TNS1, MRPL23, TRMT10C, THUMPD2, YBX3, ZCRB1, PABPC1L2A, GRB7, PDCD11, SF3B5, EIF3L, AARS1, SNRPD3, CNBP, PINX1, SEPSECS, TDRD3, SNRNP40, RBMX2, RPL27A, SOX4, DDX43, ARL6IP4, ALKBH1, H4C1, WDR6, MRPL32, PPP1CC, CDK11B, MAGOHB, RBM42, BOLL, IFI16, RBM48, EIF3D, POU1F1, POU5F1, HNRNPK, RAD51AP1, DDX23, FAM50A, PCDH20, LGALS3, ZFP36L2, TDRKH, DDX24, TES, APOBEC3F, RPL12, GTF2F1, SUMO2, IARS1, OASL, DND1, TFAM, MIF4GD, CCAR2, RPL28, SF3B3, DIS3L2, TRMT11, NSUN6, TEX13A, NABP1, PRP4K, TSR1, RSRC2, CDK13, MSN, PAPOLG, SFPQ, ASS1, EIF2A, PDIA4, N4BP1, SOX2, NELFCD, PPAN, UBE2N, GTPBP4, RBM18, ELAC2, DDX52, PUS3, TRIP6, SNRPD1, RPL39, BCCIP, SRPK1, STIP1, DDX1, SRPK2, REXO4, FDPS, SNRPC, SRP68, MRPL4, RPL10A, CDC5L, NVL, RPL26L1, WBP4, DALRD3, SRSF9, APOBEC3D, TRIM25, SNRPD2, NAF1, MRPS21, DYNC1LI1, RPS3A, RPL18A, PHF5A, ELP1, RPS3, TRMT9B, BCLAF1, NOL10, SUCLG1, PUM2, SLC25A5, TUT4, TENT5C, FUBP3, AGO3, EIF2S3, CDC42EP4, RBMY1E, YBX1, THOC6, CBX4, ANP32A, EIF2AK4, SLC25A11, SOX9, POLR1G, RPS6, DRG2, SNRPB, SURF6, TBCA, TRIM71, ELAVL4, RPL23, DDX3Y, HSP90AB1, DHX58, SRRM1, WRAP53, SRFBP1, PKN2, YRDC, H1-5, HBP1, DDX28, PRPF3, IMPDH2, HNRNPUL1, GNL3L, PEG10, SCAF4, ZBP1, RBMX, CELF5, SLC3A2, LIN28A, CCDC124, NAP1L4, NUDT7, RRP12, MRPL3, KARS1, SRBD1, TRA2B, CELF2, PPIL4, RPL19, PIWIL2, TSLIG3A, YY1, SAFB, SOCS3, RCC1L, RPLP0, MYBBP1A, PTBP1, WT1, PABPN1, DDX49, RPS12, NCBP2, RPS16, GSPT1, JAKMIP1, PPP1R8, LUC7L2, DZIP3, PHAX, PRDX1, TRIM28, SLC4A1AP, SMC1A, DHX8, RBMY1F, PRMT1, RBM17, U2AF1, CRNKL1, KHDC1L, RPL35, ZNF385A, PPP1R10, UBA1, DDX17, RBM10, YWHAZ, TFB1M, LARP1, EXOSC4, TFRC, HNRNPCL2, FASTKD3, METAP2, RTCB, RANGAP1, XRCC5, BAG4, MKRN1, MRPS28, SAMD4B, EZH2, LRRC59, NME1, TPD52L2, COIL, METTL1, METTL16, MRPL14, HNRNPD, MTRFR, ZCCHC3, SORBS2, PURG, APOBEC3A, SLFN11, MRPS18C, PCDHGA9, EIF4E, ENOX2, RRP8, EEFSEC, ISG20L2, MCRS1, ALDH18A1, RIMS1, UTP3, AKAP1, SNRPG, RBM7, WDR33, KHSRP, NGRN, TMSB4X, FUS, GPBP1L1, LBR, DDX31, TEX19, KHDC1, ZNF74, TRNT1, DDX56, ACTN1, COA6, MTERF4, RPS7, RBM46, ACAA2, NSRP1, TARBP2, ANXA11, PRPF6
Column: 41467_2024_52765_MOESM8_ESM.xlsx-Supplementary_Data_5b-Name

Genes (60): MED31, INTS12, PSMC5, INTS6, INTS3, PSMD11, INTS5, MED22, PSMC2, PSMD10, MED16, EXOSC7, PSMD14, MED25, MED18, MED6, EXOSC3, MED24, EXOSC5, MED10, INTS10, MED12, INTS4, EXOSC2, PSMD8, MED15, MED30, PSMC1, MED9, PSMD12, PSMC6, MED11, MED23, MED20, PSMD9, MED28, PSMD5, MED26, MED29, MED17, DIS3, PSMD7, MED21, INTS9, EXOSC4, PSMD4, EXOSC1, PSMD2, PSMC3, INTS7, MED1, MED19, PSMD13, PSMD3, PSMC4, MED4, MED27, MED7, MED8, EXOSC8
Column: 41467_2024_52765_MOESM8_ESM.xlsx-Supplementary_Data_5c-Protein_name

Paper: PMC11438895 (part 1 of 2)
